Gene lists read by software from the paper's tables and supplementary files (Rummagene). Names were converted to human gene symbols, whatever the organism studied; row order is not kept.

Genes (108): PIRT, TMEM200C, ZC3HAV1, ELFN1, CCDC68, PAM, CACNB3, TAC1, CDH4, PCSK2, TPPP3, ATP2A3, GNG4, PDLIM5, KCTD21, VAV3, OSBPL3, GLRX, RBMS3, C1QL1, TNS1, ZNF804A, UACA, NLRP1, NECTIN1, ZNF503, RAP2A, LMO4, MEST, NRG1, SOX6, PDE1A, CAMK2A, GRM1, FAM78B, CDH13, SPOCK1, COL4A3, CRYBA2, SLC17A6, SLIT2, HYCC1, PTPN5, CACNA2D3, LY6H, GRIP2, ZFHX2, ASTN2, KCNA3, ITPR1, NEFH, KCNG3, ABCA1, WNT3, SLC1A2, CPNE2, COPG2, FST, RGS16, NACC2, SERPINE2, EN2, CADM1, PDE8B, CNR1, SLC26A11, SYNPR, SSTR2, LHFPL6, CBLN1, SNTG1, IPCEF1, FNDC3B, KCNIP4, CRYM, PXDN, ALPK3, FLRT3, RGS8, SLIT1, CALB1, IFI6, SEMA7A, EBF1, TPD52L1, COL4A4, VAT1L, ABCG1, SHISA6, GSG1L, PAPPA, OPRK1, ARHGAP26, PTCHD1, ZCCHC12, VAT1, WNT5A, NECAB1, SLIT3, PEG10, SPOCK3, STC1, TIMP2, EZH2, CACNA1G, SSTR1, TCF4, ARLN
Column: ncomms12139-s4.xlsx-SNc_versus_VTA-Supplementary_Data_3_Differentially_expressed_genes_between_human_substantia_nigra_compacta_SNc_and_ventral_tegmental_area_VTA_neurons; ncomms12139-s4.xlsx-SNc_versus_VTA-Unnamed_3
Caption: Supplementary Data 3Differentially expressed genes between human substantia nigra compacta (SNc) and ventral tegmental area (VTA) neurons

Paper: PMC4941116
